Paper: PMC10739311
Gene lists read by software from the paper's tables and supplementary files (Rummagene). Names were converted to human gene symbols, whatever the organism studied; row order is not kept.

Column: Table_2.XLSX-Sheet1-ISGs_in_Modarate_HC_group
Caption: conspicuous downregulation in severe patients, particularly those requiring ICU admission (Supplementary Figure 3 and **Supplementary Table 3**)  Click here for additional data file
Genes (14): RSAD2, IFITM3, EPSTI1, EIF2AK2, SERPINB9, IFI44, SPATS2L, XAF1, ISG20, USP18, ISG15, LY6E, ZBP1, IFITM1

Column: Table_2.XLSX-Sheet1-ISGs_in_ICU_HC_group
Caption: conspicuous downregulation in severe patients, particularly those requiring ICU admission (Supplementary Figure 3 and **Supplementary Table 3**)  Click here for additional data file
Genes (19): ZNFX1, PARP14, DHX58, DDX60, GBP3, STAT1, IRF1, GBP5, ZC3HAV1, GBP4, IFIT2, STAMBPL1, RIGI, LYSMD2, PARP12, SLFN5, IFNG, IFIH1, IFNL1

Column: Table_1.XLSX-Sheet1-Table_S2_The_ISGs_in_each_HCoV-infected_group
Caption: significantly higher levels of ISG expression than the other three HCoVs (Figure 5 and **Supplementary Table 2**)  Click here for additional data file
Genes (131): RASGEF1B, CD274, TLR3, SP140, KLF6, CXCL9, IFITM1, IFITM2, PLAC8, ZC3HAV1, ZFP36, BST2, LGALS9, CASP1, KIF23, RNF19B, HSH2D, ZNFX1, OAS2, GBP1, SAMD9L, DNAJB4, GLRX, GBP4, AKNA, IFIT2, DTX3L, IFI44, PARP10, STX11, CCL5, CYLD, BARD1, IFIH1, PARP12, PDE4B, MAP3K8, CCL2, RSAD2, FUT4, MX2, FBXO6, RNF213, NCOA7, PPM1K, PTGER2, ISG20, PSMB9, IFIT3, SOCS1, MX1, TNFSF10, GBP6, IFI35, IRF7, CITED2, RICTOR, GBP5, EIF2AK2, CMPK2, HIVEP2, SERPINB9, NUB1, RTP4, CD38, LAP3, JAK2, PNPT1, FGL2, CCR1, ARL5B, SP110, ISG15, LY96, PARP14, SAMSN1, TNFSF13B, DAPP1, XAF1, SLFN5, TXNIP, IL4I1, NOD2, IL15RA, OPTN, TDRD7, PMAIP1, NMI, SLC8A1, NFE2L3, CD69, CCRL2, EPSTI1, RNF144B, CSRNP1, PARP9, GADD45B, PSMB10, TRIM21, ZBP1, XRN1, DCP1A, CXCL10, SP100, OAS3, USP18, DDX60, BRCA2, CXCL16, N4BP2L1, RIGI, RBM43, TNF, RASGRP3, IFIT1, STAT1, GBP3, IRF1, CSF1, PML, TIPARP, TAP1, UBE2L6, SAMHD1, DHX58, NLRC5, NLRP3, STAT2, PHF11, SRGN, IFITM3
